Paper: PMC3511647
Gene lists read by software from the paper's tables and supplementary files (Rummagene). Names were converted to human gene symbols, whatever the organism studied; row order is not kept.

Column: v1.xml-Table_2-Controls_n_144; v1.xml-Table_3-Males_n_32_vs_Females_n_112
Genes (8): DRD4 GABRB3 GRIN1 HTR2B HTR3A MBD3 NCAM1 POMC
